Source: Rummagene, which extracts columns of genes from supplementary tables. Genes are given as human symbols even where the study used another organism, and not in the table's order.

Genes (317): PIDD1 SLC2A11 SPON2 FUT7 ASB18 FOSB CBX2 SYCP1 NCAPH PCDHGA8 SHOX PPP1R3D CD24 ZBTB14 RPS6KB2 ELMO1 ABCA13 RPL39 DIRAS1 PI4KB CDH3 PROK2 TIMM10 BRF1 SARDH CIST1 TUBGCP6 NSUN2 ARPIN SERPINB5 P2RX3 MYBPC3 SERPIND1 KCNA1 DCAF8 UCKL1 S1PR4 TTC34 MAMLD1 STPG3 LGI3 LMF2 MAN2A1 CELSR1 CNOT3 OAT OBSL1 SLC29A1 EMC10 FZD5 C8G SEC31B NFATC1 TCF24 MED22 SPACA4 F10 SLC22A7 STK35 LENG8 ARRB1 ADRA2B CHRNA10 KCNS1 GGACT LY86 KRT14 SLC26A1 CCDC185 ZNF524 UNCX NUDT5 GPSM1 FREM2 RADIL PFDN4 HSPA1A FBXL19 ABTB1 CYP27B1 LCK EXOC3L2 TM7SF2 ADCY5 CCDC166 KCNN4 HRC SSTR5 TOR4A AKR1E2 MGLL NDUFAF4 PPP1R3E NCCRP1 MXRA8 SLCO6A1 CHST1 ZNF835 RNF126 DRC11L MLEC CNDP2 GTF2IRD1 ZNF75D KCNG4 ZNF280A ING1 FIZ1 UBE2O CMTM2 ISG20 SNAPC4 OR1K1 TENT4A CALHM3 NCBP1 GPR31 DIO3 SH3TC1 FBXW5 TNFRSF10D IQSEC1 NFATC3 OPLAH MEI4 CLIC3 TEKTL1 KIR3DL2 TECR AP1AR LOXHD1 ESPN CHMP4B GPR68 MRPS12 SS18 AJM1 PPP1R12B DIPK1B AKAP17A RBBP6 CD248 GNAZ IDUA ATXN2L NKD2 GPD1L B3GNT7 TTI1 MFAP2 POLG KCNJ14 DEFB4A CTBP2 FAM20A CDC42BPB CCNF FES TAF5 CRYAA PCDH1 TUBA3E RAD23B LMO7 PHKA2 ZNF653 WNT4 SP3 TSSK6 MAMDC4 TRIM63 PRLHR KLF11 ZFYVE21 KMO HIVEP1 MAN2C1 NR0B1 FKBP6 NLRP6 PANK2 ARL2 DBH IGLL1 ADGRB1 MALL KCNAB2 N4BP3 SPN ZFP28 KLHL30 SH2B2 CTNND1 SIGIRR KIF6 PDHA1 PCBP2 ZNF319 NOVA2 NAT14 PLD4 BRINP2 SLC6A19 VRTN KLHL40 SP9 PIERCE1 HSPB9 TRAF2 MCM7 ANKRD17 AGPAT2 ITFG2 GABARAP ADRA1D HES5 EGR3 HMGXB4 HGFAC KLHL22 PROZ FBXO15 PLEKHA1 ZCCHC13 CHRNB2 NKPD1 SLC16A8 ADORA2A GPIHBP1 LTB4R CHPF2 NLE1 BCL9L PLA2G2A TRABD KIAA1671 NKX2-5 NUDT15 SHISA4 SLC25A1 SLC6A6 PTRH1 KHDRBS1 ELFN1 CCDC89 ARVCF LRRC14B LYSMD3 WWC1 MAPK1 U2AF2 HOXA5 UBXN10 CROCC2 ZC3H8 RBM15 CFAP161 FRMD1 IRF7 FAM107A OSM PAPOLA TRNP1 GIMAP8 MSH4 PLA2G6 TERT MAP2K7 RAP2B CCT8L2 BOP1 GNAS MATK CASTOR1 UCK1 LCN1 CCDC74B CLDN4 GPR65 PES1 F2RL3 TUBB4B AKR7A2 NOTUM SOWAHD SLC35E4 NT5DC2 COMT SPATS1 USP19 LRRC4B WBP2NL SGSM1 FGF6 BANF2 ZBED4 INF2 TMEM151A TSSK2 PGGHG DYNLT4 DDX59 MYH14 SLC25A22 CRELD2 OTUD5 RNPEPL1 CUL9 TMEM88 TNNI2 SLC7A4 S1PR5 ZNF74 KLK6 NEDD4L MCF2L RTN4R
Column: 11033_2026_13199_MOESM4_ESM.xlsx-Nuclear_genes-List_of_target_genes_of_interest_that_were_associated_with_DMRs_in_the_different_evaluated_stages

Genes (28): LCK BRF1 TERT FEM1A CRELD2 SLC26A1 OSM REXO1 KLHDC7B KCNMB3 TBXT DGKZ ZNF648 NLRP6 DEFB4A BICRA TBX1 IRX4 ACO2 B3GNT7 CCM2 NNAT SSTR5 RAB36 PTMA UBE2S ALPK3 AIFM3
Column: 11033_2026_13199_MOESM4_ESM.xlsx-Nuclear_genes-Unnamed_1

Genes (1631): ZMYND19 INO80E CHADL PKIG UHRF1 GK2 IQSEC1 CYB561D2 BLOC1S1 IL17RE ABLIM1 GPT NOXO1 FKBP11 YJU2 DNM2 ADTRP MAP4K4 PAOX TRAP1 PAM16 UBE2I WFIKKN2 NR2C2 AUTS2 VAV2 MLN OTULIN TENT5A STAR ADRA2B BCL7B HEMK1 CFAP161 RASSF1 FCHO1 GRTP1 ACVR2B FGF8 OPN1SW ARC CALM3 EIPR1 PLPPR2 PXYLP1 TFIP11 ARHGDIA ABCF1 GAS2L1 SPPL3 FOXN3 ECE1 MAPK8IP3 CARS1 ATXN7 GAS6 NDRG4 AANAT PIGN ECI1 HIVEP1 KPTN RPL36 ZBTB8A MTG1 PPP2R2B GNAT1 NPB SLC61A1 OGFR ACTBL2 CRYL1 INHA ZNF592 HACL2 CACNA1B SH3PXD2A ELL HOXC4 ERICH2 E2F2 WWP2 STRAP TENM3 NANS ABHD17C DAO ENPEP NACC2 PBX1 PDE10A NR2C2AP BBS12 BHLHE40 UBE2O EMC9 UCN2 TAC3 SEMA6B CEND1 DNAJB6 COTL1 ANGPT2 RUSC1 ARF1 SFT2D1 TGFBRAP1 SLX4 CPNE6 MXD3 CYP46A1 ZNF503 THBS3 OSBPL2 GDF15 PTPRJ ATG101 PRPSAP2 COL8A2 PTGS1 NR1H3 PLA2G6 CHAF1B PFDN5 CYBA GHRL ATP8B1 LIMK2 JAM3 NACAD USP2 MDFIC CMSS1 MITF PAK4 BTBD3 RREB1 CGN MPG ALDH4A1 SCGB1C1 ICOSLG UCKL1 TPM3 FABP3 TGM5 KXD1 WNT5B LLGL1 FICD NPDC1 AMPD3 SULT1C4 THSD7B PLXNB2 XIRP1 RSPO4 FARS2 NOSIP MAP3K4 GORASP1 FASN PADI3 RMND5B TALDO1 PRKAB1 ST3GAL2 CCDC74B MUSTN1 STX3 NR4A1 SPMIP1 GAST RAPGEF1 TADA2B CORO1A SLC2A8 PC RTN4RL2 METTL22 AKR1B10 ATP6V1B1 UBA52 BRF1 ANXA6 VPS4A DHCR7 RAD54L2 FAM222A CLSTN2 AGO2 RCOR2 ARFGAP3 AP4E1 GSTZ1 KRTAP10-11 GDE1 ZC3H4 SDHB SIGLEC8 IGF1R EEF2K LRPAP1 XAB2 TUBB4B MYL11 PTK2 ELF3 HYAL1 KATNAL2 CTU2 PARVG EIF3CL MLPH MRC2 DLGAP4 GPM6B NPM3 PTPRCAP GRIK5 KIR3DL2 MYO1A GLB1L ZNF263 ARHGEF10 EPS8L2 ZNF197 ASTL TEX35 RANBP2 HSPB7 TMEM222 SCN5A CERS1 FBXL16 SLC45A4 BAK1 MAP3K9 ABCB4 MAPK3 FOXP4 TIA1 BANF2 PSME1 ALAS1 RNF44 TANK S100A16 IL1R2 DENND2B PAQR6 SOX15 SLC27A4 THSD7A BCR MYZAP ZNF511 IL1R1 PXN ZNF202 USP46 HMOX2 TTF1 PIGO SPATA2L TPRG1L MXD4 KREMEN1 CIMIP2A GRAMD4 HSF1 UVSSA DOK3 NGB ZNF683 CALHM2 RNF157 RALGDS NDE1 FAM110B SLC5A1 CCDC77 RNPS1 FDX2 TTC24 FRS3 BAHCC1 TECPR1 NPFF CCDC125 RHBDL1 PLA2G12B TGFBI CIPC TBC1D24 RSPH10B AGO1 CDSN TMEM86B LZTR1 KCTD6 ARFGAP1 SEC13 ANAPC2 CC2D1B VWA7 EEF1D TRMT1L PER1 LRRC36 EEF2KMT ZNF835 UBE2L3 ST6GALNAC6 CRLF3 MSI2 MYL9 BBS1 CCDC188 IZUMO4 SAPCD1 POLR3B ATP5MJ SLC28A1 ARHGEF10L ISCU GALNT2 RAC1 ADGRD1 POU2F2 SLA2 SMC5 INKA1 FRMD4B SH3TC1 CARM1 MEA1 SEMA5A HTR2A SGMS1 RECQL TRIM66 FOXK1 CNP TRMT112 MAP1LC3A WWC2 TAP1 RASL10A ADAM8 DAG1 PJVK NCOA7 ANK3 DIDO1 PDZRN3 RNF43 ASB16 TTI1 TRAF4 KLC1 CDK9 SCFD2 SCARA5 IL18BP ZSWIM8 KRT75 FANCC TCF7 UNC93A SLC26A5 TANGO2 CYTH1 CYP19A1 RILP TSSK4 DUS1L PLEKHG3 SSBP4 CAPZB PLPBP MGLL MCAT SLC25A42 ANKRD2 RAB40C ITIH4 MRM2 FAM193A NAPRT CDYL AKAP17A DTX2 ARAP1 FBXW9 THYN1 TUFT1 DNASE1 ATP6V1F ACTR3B MTSS2 OR4D9 WNK4 ARHGAP1 SIRAL2 RCSD1 SENP7 KLHDC7B CARS2 CREBBP ANKS3 MIDN DNAL1 COPS4 RPS6KA2 TRNAU1AP HSH2D TESK1 IFITM3 TAFA3 FYCO1 MIER2 FOXH1 PABPN1L RAVER1 ZFAND2A MTHFR WDR5 UBE2J2 CD151 SBNO2 KCNJ14 APBB2 XYLT1 GSTK1 PRKAG3 DNAJB2 FCGR2A ARRB1 SHANK3 DENND4B ZNF74 RHBDD3 MTA3 GPAT4 EMC10 BCCIP LMO7 COLEC12 RCAN1 NEK7 ASPHD2 PRSS8 MYO18B YRDC ZDHHC7 ERMP1 WASF3 KIRREL1 PPP2R5C GALE SPINT3 LTO1 MRPL28 ICAM4 PER2 TRHR TGM1 PODXL ENDOU CENPX TSSK2 KLF6 SLC6A16 STX1A DCTN3 ZDHHC3 SCGN TM6SF2 CLDN23 AGRN FOXP1 TREX1 GRM2 PRRT1 RASGEF1A PLEKHA6 LMTK1 ADRB2 ACTN4 WFDC3 GRINA IPCEF1 ZNF76 CENPM PLOD3 ST6GAL1 CDH5 RANBP1 TIFAB C1QTNF2 ENDOV ADGRG1 OR2A5 NAIP SERPIND1 KIFC1 TTYH2 ASPSCR1 MAPKBP1 ZSWIM1 SPTBN4 NOXA1 DUSP8 SLC75A1 CCDC92 SHMT2 ADAM9 SLC6A1 SH3PXD2B GARIN2 NUDT1 LHFPL2 PSEN2 PFN3 DMWD XRCC3 DSCAML1 SNRPA NCKAP1L NOL3 ESS2 RBFOX2 TMBIM1 DNAH10 CSK CEP20 CCND3 SIGLEC10 SPON1 LRRC75A HSPB9 SLC17A9 TMCC3 CFAP97 CCER2 DOK4 CDH4 GPR52 SMAD4 FCHSD1 PHF1 TMEM120B MRI1 HSD3B7 TRIP6 ZFP64 WSB2 COL4A1 OR52B2 SIGIRR CHMP1A LRRC1 ANKRD53 KCNIP2 ASTE1 GTF2IRD1 OSBPL7 CAPN14 ZNF598 STMN4 TCHP TOGARAM2 RHOD DGKZ SCAF1 EXOC7 GRIP2 MARCHF3 RPS6KA1 JMJD7 CCDC154 NT5C2 SLC25A20 TENM2 IGFN1 YPEL4 RPS19 BOK ARHGAP8 GAPDHS TOR4A LYPLA2 CLIP2 MVB12B RIOX2 MRPS17 CACNB3 TBC1D7 CATSPERH SLC31A1 TPPP RAB42 TRMU SPINK4 TMEM248 RUVBL2 TMEM51 TKFC ALG12 HPCAL1 DIPK1B HRAS F2RL1 IL5RA COMT CCR1 B3GNT8 AKAP5 CRISPLD2 HDAC5 TMPRSS12 CALHM3 STK25 CORO7 N4BP2L1 CACNA1H RHBDF2 ARHGEF17 STAT5B ARHGAP45 NDST1 SLC10A1 CA12 KIAA0930 CALCR BRMS1 FKBP6 EXOC3 GFPT2 ABCC3 RRP8 CACTIN SORBS1 PRODH CBFA2T3 CTBP2 UBE2D4 HIC2 SPATA20 OOSP2 MINK1 LMOD1 OAF MDM4 SLC26A9 ACOT7 ZNF740 COMTD1 BNIPL TMEM161A CSDE1 MUC2 TMEM204 ZDBF2 ISG20 SP6 CSPG4 TRIM11 CASP2 EIF1AD UMAD1 TNNC1 PKN1 TENT4A DOCK1 APEH TOR1A NOM1 OR6K2 TREML1 AHR ANKRD23 SNRPD3 PGBD5 LMF2 ATXN1 MLF2 UBE2V1 MED15 KIFC3 HVCN1 ENDOG CIMAP1A CLPX ATP7B SZT2 DNASE2 LHB DDX31 CDC14B CXCL16 VWA1 RANBP3 GLRX5 TNFAIP8 HDAC4 TMEM43 PSAPL1 SEMA4D GATD3 AVIL SH3BGRL2 GNPTAB FARP2 PCDHGA8 CHMP3 DKK4 NKX6-3 CLEC4A FABP2 LRRC10 GFRA3 PCCA PPARD TMEM102 SHANK2 TSPAN14 HJURP CSNK1E SLX9 ZNF467 ESPN MFN2 MSANTD1 CATSPER4 GBA1 KYAT1 PPCDC KLK10 RNH1 DEF6 WFDC1 WFS1 NUDT14 PIERCE1 INSM2 HES6 DDA1 FBLN2 GALNT7 CYB561 POMT1 WIPI2 PCSK7 FAM76A HIRA GCN1 NAP1L4 ZFP28 GRAMD2A FBXL8 ADAM32 LENG1 SFRP5 PTPRS DNAJC6 KCTD15 FMC1 MYLK2 DOC2A TMEM132A OR9K2 HAUS8 CUL4A SF3B4 CDH15 RBFOX1 ANXA4 ROS1 OBSCN SLC39A14 CCDC183 FKBP10 CAMKK1 DNAH1 CHST11 ILF3 TMEM240 MS4A8 XRCC1 RFLNB STK24 INSIG1 NOBOX FIZ1 FASTKD4 ADCY7 ORAI2 LRRN4CL PCDH12 SPECC1L TAGLN CLCF1 CCDC9B UBA7 ZNF768 SLC4A2 CHST10 MYH10 SPRED3 MRTFB THTPA ADRM1 ERLN PSMB10 CDC5L PLAT BCAR1 ADGRB1 BRD1 GGACT SH3BP1 WNT9A PCGF2 QDPR COX14 SYNPO2L AKR7A2 NGF VASP BRICD5 DNMT1 INPPL1 ASIC3 GNAI2 BCKDHA PVR TTC21A GNB1L FAM234A SACM1L COPS7B IP6K2 FREY1 ABHD11 KNG1 POMK LPIN1 STARD7 CPA5 GPI TOE1 LIMK1 NAPB NAPG THAP7 XPC LRP10 NQO1 TAFAZZIN COMMD4 ELSPBP1 ACTL8 NCS1 MLLT1 ABCC1 PLAAT3 PLEC CDC34 DNMT3B ELOVL1 CHMP6 NECTIN1 PSRC1 RFC1 ATL3 ZFAT ARHGEF25 NSMF OR52W1 ELMO2 IDH3B REN SLC23A3 CUEDC1 SSRP1 TTLL3 PTRH1 TRIM62 COPS3 PLEKHB2 CDCA7L TPRA1 EGFL8 ABCA3 PHRF1 RPP40 AFDN FURIN SMARCA4 ATP8B3 HP TEX38 ZNF787 GTF2H4 RNF8 GALNT1 TCIRG1 SPATA13 SAG FES MAN2B1 EFNB3 IBA57 CNOT12 SMARCB1 SEMA7A HCN2 AK1 HOXD3 MVP RGS19 RGS3 CBS ARTN UROD SLC6A6 EHMT1 LLGL2 SNX29 SELPLG CCDC149 PDE4A SLC25A34 FGF17 MAP6D1 MYO7A MBD4 FNDC3B RPS6KA4 HPF1 TMEM94 GPHA2 TDRD9 BEGAIN TMEM266 PNMT CLPTM1L CHST3 IL9R MAD1L1 PRORP HAGHL RAF1 FAM187A FIS1 NKD2 COL15A1 MCM7 CDIPT HOXC9 LAMP1 GZMM TNNT3 SPIRE2 TTC7A MCRIP1 OR2H1 MAP3K8 CCDC124 NDOR1 CYP4A22 REELD1 AFF3 CR2 RINL MOGS CNNM3 CHAD SACK1H GPX1 KATNIP CYB5R3 CORT GSE1 ZFYVE16 ZBTB48 GIGYF1 FLCN FGF22 CLASP1 CRYBB1 ABCA5 DNAJB8 SEPTIN4 SIRT5 RNF183 TIMELESS STOML2 ABCA2 AP1B1 LARGE2 LAMTOR1 DBN1 TRIO EFNA2 SEPTIN1 MAP2K2 TMEM41A TSPAN4 GLRX FER1L6 ARHGEF3 EXTL1 AQP1 GSTP1 TMEM265 HMCES PRKACA HIBCH ZNF268 AURKAIP1 STARD3 PRKAG1 KIAA0513 SLC6A20 THAP4 SQSTM1 IDUA IFRD2 JAG2 PLEKHG5 PHYHD1 PRKCD PIM2 TSSC4 TPM2 FTCDNL1 ATPAF2 CHD3 CYRIA WDR25 MDK KYAT3 VPS28 SLC7A7 APMAP HTR5A FRY QTRT2 MIB2 NPC1 LZTS3 DDIT3 CCDC198 TRIML2 TCN2 CSDC2 GRAMD1B MOB2 DCDC2B AKT1 PPP2R5B GRHPR HIGD1B STK11 TECPR2 SLC8B1 MGMT ZBTB7C RAP1GAP2 CAST MATN3 SIAH1 VTI1B C4A TMCC1 KLF14 ANKRD11 FBXW8 DGCR2 PTTG1IP SHOC1 ATP2A1 TSNARE1 ARHGAP30 LZTS2 CLDN15 PEMT HK3 GDPD3 NSMCE1 RGS14 ACLY PPIP5K1 PLCD4 KAT2B TP53TG5 ZNF296 IL33R ARHGAP22 HSD11B1L CCDC157 GDI1 RNPEP MAP3K12 PPP1R37 PTPN18 TMEM185A NLE1 IMPA2 EPHB2 MYO9A PTOV1 F3 NAA60 C1QTNF12 SLC39A4 SLC24A3 TMCC2 CFAP251 CACNB4 PDLIM2 NEK8 BPIFB4 MCRS1 SLC25A25 HMGCS2 CDK2AP1 KIF17 PLCG2 AXDND1 PPM1F CASKIN1 PDZK1IP1 PAQR4 CER1 PSD3 CDC42BPB CBX4 TJP2 LYL1 SNRNP25 EVA1B MYMK ZNF316 POLM SHOX2 NT5C3A ARL8A SLC34A1 OSBPL5 TMEM89 CDCA7 NEURL1 AP1M2 CHD5 APRT PRDM11 PTPDC1 SPIB LAD1 YJU2B AMBRA1 LDB1 EMC1 VGLL4 PISD DACT1 ISM1 ARHGEF28 GPR15LG WWC1 PPIB VEGFB EFS WFIKKN1 PIMREG BEST4 TUBA4A RMDN3 CACFD1 PUS1 POMGNT1 ACY1 COX4I1 PTPN3 PUF60 CALML4 PRSS53 INPP4A ACCSL CRB2 CILP2 RUVBL1 GOLGA4 GAS7 CDH13 TMEM132B GMEB1 MRPS2 MPZL2 WDCP RCCD1 WDR38 SNX8 ZBTB47 CTTNBP2 SLC46A1 CARD9 CIAO3 GNA11 ETV6 ZP3 NDUFB7 IL17B TFDP2 APC UPK3B PADI6 ENO1 FGB NMUR2 STAT5A SGSM3 CINP CAMK2G ACTL7B PDK4 POR TTLL5 SEPTIN9 KCNQ4 TRAK1 MCRIP2 ADGRL1 MKI67 SLC20A2 IL13 LAMB2 CLEC3B HTT ZXDC TBCCD1 CCDC24 DHRS7B TMEM229B ZNF319 SEPTIN10 DYNC1H1 TEX264 ADGRF3 PCP2 NUBP2 PTPN5 KRTAP10-8 EZH2 CEP120 PUSL1 CDIP1 SETD3 GOLT1A KRT7 CRYBG2 C1QB ANO4 PLA2G2E TSEN2 ABTB1 STRN4 CEBPD PNP ABO ABCA9 MAB21L2 ACOX3 MYH6 IPO9 GPR4 TMEM150B EPS15L1 MYD88 ARHGEF16 AFAP1 SYNGR2 EGFR LRRC8A FBN1 MROH6 NMRAL1 ENG EEF1G DAB2IP POLD1 SRC CDA PLEKHA7 TMEM263 BID MCF2L ZNF541 LMOD3 MAGI1 SNTG2 ZNF385A TCF25 TGIF2 CLN8 DST TMEM25 ARHGAP27 ABL1 SFTPB FER1L5 KLC4 ZBTB9 PALM2AKAP2 DECR2 CYBC1 ZNF613 GINS1 SCRN2 DENND6B CSGALNACT1 DSN1 CELF1 ALPL FAM131A EI24 TSN MADD EPB41L1 TNS2 HHIPL1 WDR46 CIDEB SCYL3 CAMK2B EXOC2 ARHGAP23 RABGAP1L TBL3 ARMC7 SPECC1 TRAF7 SEC16B GPLD1 ATG7 XKR8 SLC6A5 PREB DERL3 VANGL2 HDLBP TAPBPL HMGA1 ITGB4 REC8 ZNF513 MAST3 CLSTN1 PPIL2 HHATL ALDH6A1 SMIM5 NCOR2 TAF6L MYO1G ARHGEF18 FNIP2 DIO2 IRF3 ARFGAP2 PPP3R1 EVL NDST2 MAPT FKBP2 GSTT2 LRRC45 TOP3B RNF181 IL17RC SEC22C HSPB6 WASHC1 CDK18 SRPK3 KAT14 NPAS2 SLC37A4 PTPRN2 TECR PIK3R2 DDX47 DUSP29 KIF1C PNOC MIF4GD SUFU LARP4B SMN2 CD81 ITIH3 CRYZL1 MTMR4 KLF3 RELN MFAP4 ACOX2 LINGO4 OR2T6 GMPPB SLC35E2B KLF4 ITFG2 MICAL3 EIF4H RAB6B CTNNBIP1 NHSL3 PLA2G4B ADCY2 RACGAP1 TEX29 SURF4 MRPL16 VCPKMT RNF4 UNC13D PAQR5 AKT2 KATNB1 DOP1B TNF DUSP18 TET3 SMAD6 VPS52 RAB43 L3MBTL2 PON1 DUSP7 DPH7 KPNA3 SAC3D1 EMC6 PLIN4 RAB12 CASTOR1 ZNF34 BCAR3 OPRL1 EML4 UROC1 RSPH6A TMEM116 JARID2 RASGRP2 CREB5 RNF185 SLC26A6 KAT8 MYOM3 ZNF500 SORCS2 TNPO2 TNS3 CHRM5 INPP5E NIPA1 AMD1 MADCAM1 ACKR5 TPI1 GSDME TMEM11 CCPG1 SCARF2 SYS1 SOCS6 PRKN HSD17B1 STPG4 FITM2 SLC41A1 TEPSIN B3GALT6 MYO6 PANK1 SPATA46 GARRE1 RPS6KB2 SACK1C TNK1 ING1 GMEB2 ARHGEF7 ATP6V0D1 BACH2 KDM4B ABHD17A MMP14 CREM SLC16A3 PARVB RPS21 RAPSN PTPRF NIF3L1 KLHL41 HPS4 PTPRE KRT78 ILK PRPH2 NDUFS8 LYRM9 TBCD LMNA TMEM87B FAM180B TSPAN9 MROH1 NTAN1 TM7SF2 MYOZ1 DMPK TMEM225B ZDHHC16 MDP1 CABLES2 RABAC1 ATG4B MOSPD3 DRD2 SFXN3 LRRC26 AQP9 SLC38A12 AVPR2 MRPL13 GET4 TNFRSF6B INO80 FARSA ACAP1 CPEB3 RIN1 ABHD12 PAN3 AHDC1 CIST1 CRACDL GHRHR SCARF1 GOLGA1 RABL6 TTC7B KIAA0319 TMEM52 DAGLA SLC7A5 GPC1 LPAR3 BICRA LIMS1 EPS8L3 STK40 PRAP1 DNAJB1 ITPRIPL1 CARMIL3 INAVA NACC1 CSNK1D WDFY2 REEP2 SLC45A3 GPR108 PPP6R2 D2HGDH TAF6 DLK2 RASSF7 ARRDC2 RPS6KA5 GJB4 RRP36 TTBK1 PRR14 UBE2S SRR ATP9A TMPRSS9 PEX10 OXGR1 SLC25A38 ENO3 KLHL22 ABR PLXNB1 PES1 HOXB7 KCTD5 C8G FBXO46 RPSA NFASC NELFE DNM3 ZDHHC2 C2CD2 STPG1 MXRA7 POFUT1 CYTL1 NSMAF MIDEAS SRD5A1 TYROBP CIMAP1D PORCN TAGLN2 THOP1 AMN HGFAC STMP1 PLCH2 SPSB1
Column: 11033_2026_13199_MOESM4_ESM.xlsx-Nuclear_genes-Unnamed_2

Genes (60): MMADHC NDUFS6 LETM1 NUDT5 SLC25A6 PANK2 PTRH1 TIMM50 NDUFV1 BCL2 MRPL13 ISCA2 PPIF AGXT COMT MTRES1 ADCK2 ASPNAT SERAC1 TIMM13 ARL2 SLC25A1 SPATA19 MRPS12 STOM POLB AKR7A2 KMO MTERF4 NME3 NDUFAF4 ECI2 ACAD9 QTRT1 SDHB NAXD IFI27 TAMM41 DNLZ MPC1 TRMU OAT NT5DC2 SAMM50 BOK SARDH SLC25A22 HCCS NSUN2 TRAP1 MTIF3 POLG AIFM3 TIMM10 MCEE ACSF3 MRPL58 CYP27B1 ADCK1 PDHA1
Column: 11033_2026_13199_MOESM4_ESM.xlsx-NuMTs-List_of_target_nuclear-enconded_mitochondrial_genes_NuMTs_that_were_associated_with_DMRs_in_the_different_evaluated_stages

Genes (12): MTIF3 ETFB ASPNAT MPC1 OXNAD1 AIFM3 SLC25A45 ACO2 BCL2 TIMM21 GLYAT MTRES1
Column: 11033_2026_13199_MOESM4_ESM.xlsx-NuMTs-Unnamed_1

Genes (652): TRMU ALDH5A1 MRPS10 COX6C ATP5PO GSTK1 ALDH3A2 SLC25A48 ALDH6A1 CCDC90B HINT1 MCU COQ7 MRPS27 LYRM1 NSUN4 ANGEL2 DMPK MRPS34 SND1 BOK DELE1 TMEM143 PRODH OAT LIG3 TIMCC ACSF3 NDUFA8 PDE2A PNKD MAIP1 LAP3 MRRF BCL2L1 PPIF DGUOK ACCS RSAD1 SLC25A19 PDK2 ME2 NADK2 MIMS1 FKBP10 POLDIP2 NDUFB4 PARS2 MCEE NDUFB6 NSUN3 STYXL1 D2HGDH NAXD RECQL4 NSUN2 TXNRD1 IDH3B LIPT2 MRPS30 ACAA1 IDE PPTC7 DNAJC15 CKMT1A NT5DC3 MRPL23 SPHKAP MSRA SLC25A12 MIEF1 CBR4 FTH1 RMDN3 TMEM126B DMGDH PICK1 NIPSNAP3A NAGS ECHDC3 MMAB YRDC ACSM3 ABCB8 PUS1 MRPL28 NDUFAF4 MRPL24 MRPL36 GLS KYAT3 STARD7 HDHD5 CROT COX7A2L HMGCL RCC1L NDUFS8 TK2 SLC25A21 STOM ATP5ME BID UCP3 LDHD OXSM ACSS1 NIF3L1 CARS2 NDUFAF7 PRORP NUDT9 CPT2 IMMT NRDC PDP2 CRYZ MTFR1L BAK1 TOMM7 CHDH IMMP1L ECI1 BCS1L GSTZ1 CA5A ACAD11 MRPS24 DHTKD1 COX11 TIMM17A RHOT2 SLC25A37 RNASEH1 SDHB MRPL1 DNLZ PDSS1 FMC1 SPATA19 RMND1 CMPK2 ALDH2 CYB5R3 MCRIP2 BBC3 ADCK5 NDUFV3 UQCRB SFXN1 ENDOG POLRMT ADHFE1 UQCC2 MTX1 CYP24A1 OPA3 SUGCT MRPL10 ATAD1 GPAT2 GRHPR PDHA2 MPC1 SLC25A3 CBR3 MGME1 ALDH4A1 LIPT1 PNPO MCCC1 MMUT SLC25A47 ATP5PF MFN2 TIMM9 ATP5MF BLOC1S1 PRELID3B FIS1 SLC8B1 HOGA1 MIPEP PINK1 EPHX2 SMIM20 GPX4 NDUFAF1 REXO2 ACSL6 NDUFA11 NDUFV1 ATAD3A BOLA3 UQCRC1 NIPSNAP2 ALDH9A1 MTG2 MRPL4 NT5DC2 HSDL1 QDPR DNAJC30 SLC25A15 MUL1 CISD3 GDAP1 GLDC SEPTIN4 PRELID2 PITRM1 ALDH7A1 CHCHD6 PHYH PISD NDUFS4 DNAJC11 MALSU1 MTHFS PRKACA AHCYL1 COA1 COX7C METAP1D SAMM50 NOCT FAM185A PRIMPOL DHRS1 TIMM44 ACAD9 PRKN HMGCS2 MTRF1 NDUFA12 NFU1 NARS2 SCO2 MTERF3 HSD17B4 OGDH ACADS OMA1 MRM2 MSRB2 MRPS12 ACSM2B MRPL46 GCDH PDHA1 MGST3 BCL2 CLPX GRPEL1 MGST1 HIBCH MRPL51 LYRM9 MDH2 TRMT5 PNPT1 PDK4 OSBPL1A SCP2 PDP1 UQCR10 MCAT COX7B2 PAM16 CASP9 MRPL32 TIMM13 GLRX5 SNAP29 ACSS3 COXFA4 RPUSD4 POLB MACROD1 SERAC1 GOT2 TMEM186 DLD CKMT2 MRPL48 AK4 NDUFAF5 AGXT AMT GPX1 BIK FASTKD2 COX10 DMAC1 SDHAF3 ATP5F1C MRPL37 MRPS25 BCKDHA NNT PGS1 ISCA1 GUK1 EFHD1 COQ2 LACTB AKR7A2 COX7A2 GFM2 GCSH MIEF2 MARCHF5 RFK TSPO NUDT5 CRY1 PDHX ACAD8 MYO19 SLC25A25 LARS2 COX14 AKAP1 ECI2 COA8 AGPAT5 MLYCD MMAA SUPV3L1 CPS1 ABCB6 CAT ABHD11 C1QBP TOMM34 SLC25A34 DLAT DTYMK SLC25A6 SIRT5 SLC25A26 ETFA MRPL43 MTRES1 OGDHL NDUFAB1 MRPL16 COX20 MRPL33 MOCS1 VDAC3 FDXR AGMAT ACSM1 TARS2 ACLY TRAP1 PDHB NDUFB7 AADAT NLN HAGH FARS2 MRPS28 TXN2 NDUFA9 SOD1 SELENOO MRPL13 SLC25A20 BPHL NME3 ME3 ACSM4 FHIT MPV17L COA6 RMDN1 MTIF3 SHMT2 ECHDC2 TOMM20 MRPS22 MRPS17 TOMM22 NDUFAF8 UNG MRPS18A SLC25A33 MRPS5 NDUFA13 MTHFD2 ALDH1L2 AK2 MRPL30 SPATA20 PCCA CHCHD3 ATP23 SPG7 TIMM21 NDUFS5 AGPAT4 SFXN3 MSRB3 TTC19 WARS2 PYCR2 LONP1 UCP2 MCUR1 PMPCA ECHDC1 TACO1 NDUFB9 SLC25A38 CHCHD7 MRPL27 SSBP1 GHITM SDHAF4 AGXT2 CLPB MTPAP COQ8A FECH PAICS MPV17L2 ISOC2 AKR1B10 CMC1 NT5M IDH2 STAR OXR1 NDUFV2 MRPL12 ASPNAT SQOR DUT ISCA2 MRPS6 GTPBP3 CYB5B GRSF1 FASTKD3 COMT ARMC10 IDH3A PHB2 CHCHD4 GOLPH3 CRAT ALDH1L1 POLG PMAIP1 ECHS1 NDUFS6 DLST SUCLA2 ALAS1 DUS2 CYCS OPA1 BDH1 AURKAIP1 NDUFAF2 SUOX TIMM10 MTHFD1L SDR39U1 SLC25A39 ISCU ELAC2 NEU4 TSTD1 CHCHD5 MMADHC LETM1 MTFP1 MTX2 MRPS11 SFXN4 MRM3 HDHD3 QRSL1 IBA57 PLPBP PRDX5 DMAC2L ECH1 VWA8 MTCH2 DCAKD MIGA2 UQCRFS1 HCCS DHRS7B FASN COA7 MTFR2 CEP89 PUSL1 PRXL2A CYP11A1 METTL4 ABCB10 TUFM MRPS2 METTL15 PCBD2 ABCD3 FDX1 TRNT1 PRDX6 AARS2 SLC25A42 ATPAF2 HSPE1 SLC25A51 OXNAD1 PABPC5 TOMM40 TIMM22 SDHA RDH14 GSR LYRM2 FPGS EXOG MRPL21 OGG1 VDAC1 PARK7 AIFM3 PTPMT1 COQ9 MPST RAB5IF MRPS18C MRPS23 FXN PRELID3A MTRF1L SARDH TMEM177 MTCH1 MPV17 DNAJC19 GPAM IDI1 COA4 STOML2 SLC25A30 SLIRP AKAP10 OCIAD1 COX4I1 ACOT7 MUTYH MTERF4 TFAM GARS1 CPOX SLC25A29 MCCC2 ADCK2 BAD DHRS4 ALDH18A1 PTRH1 COX7A1 MRPL58 HEMK1 COX17 ACSL1 COX4I2 CPT1A PTRH2 NDUFA10 COMTD1 HADH SLC25A27 PC GLYCTK TMEM11 ACACA SPR SDSL DHX30 GPD2 ADCK1 GTPBP6 MRM1 VPS13D MRPS33 ETFB MRPS9 VDAC2 TXNRD2 L2HGDH MRPL57 NDUFS7 PCK2 ATP5PD PPA2 SLC25A4 TOP3A OXCT1 RBFA BCKDHB PXMP4 MTG1 FDX2 FASTKD4 TMEM14C PTCD1 AUH BCL2L11 HIGD1A MYG1 NIPSNAP1 COQ4 SOD2 FAHD2A EARS2 SFXN5 TIMM50 AGK PLD6 MTX3 SPTLC2 GATB MICU2 TAMM41 BCAT2 ARL2 PDF ACO2 UQCC1 GLYAT GPT2 UQCR11 TWNK FBXL4 SLC25A1 FKBP8 PDPR SLC25A13 ABCA9 NDUFB5 SLC25A11
Column: 11033_2026_13199_MOESM4_ESM.xlsx-NuMTs-Unnamed_2

Paper: PMC13812151 (part 1 of 2)
